Paper: PMC9849141 (part 2 of 4)
Source: Rummagene, which extracts columns of genes from supplementary tables. Genes are given as human symbols even where the study used another organism, and not in the table's order.

Column: 41587_2022_1475_MOESM6_ESM.xlsx-4A_-_Tissue_specificity-Unnamed_20
Genes (874): ABCB10 ABCB8 ABCC10 ABHD16A ABHD5 ACADS ACADSB ACAT1 ACO1 ACP2 ACSF2 ACVR1 ACVR1B ACVR2A ADAM17 ADAM9 ADCY6 ADCY9 ADGRA3 ADGRG1 ADGRG6 ADIPOR1 ADPGK AGMAT AGPAT3 AHCYL1 AK4 AKR1A1 AKR1B1 AKR7A2 ALDH1A2 ALDH5A1 ALG11 ALG13 ALG14 ALG5 ALG6 ALG8 AMIGO2 ANGPT4 ANO6 ANXA5 ANXA6 APOB APOOL AREG ARFGEF1 ARFGEF2 ARFIP1 ARSL ATE1 ATG9A ATL2 ATM ATP11C ATP12A ATP13A1 ATP13A3 ATP2A3 ATP2B4 ATP5F1B ATP5F1D ATP5F1E ATP5PB ATP5PD ATP6AP1 ATP6V0A2 ATP6V1B1 ATP7B ATP8B1 ATP8B2 ATR AXL B2M B3GALT6 B3GAT3 B4GALT7 B4GAT1 BAG5 BAMBI BCAM BCAP31 BET1 BLVRA BMERB1 BMPR1A BMPR1B BMPR2 BNIP3L BRI3BP BROX BSCL2 BTAF1 C15orf61 C1QL1 C1orf159 C2CD2 C5 C5orf15 C6orf120 CA12 CAAP1 CACNG6 CALML5 CALU CANT1 CAP1 CAV1 CAV2 CAVIN1 CAVIN2 CBR1 CD38 CD44 CD70 CD81 CD99 CD99L2 CDC50B CDH16 CDH17 CDK5RAP3 CELSR2 CEMIP2 CEP170B CERS2 CHPT1 CHST14 CKAP4 CLCC1 CLCN7 CLDN1 CLDN12 CLIP1 CLTRN CLU CMIP CNDP2 CNNM3 CNTNAP3 CNTNAP3B COG1 COG2 COG3 COG7 COMT COPG2 COQ8B COTL1 CPD CRIM1 CS CSDE1 CSGALNACT1 CTDNEP1 CTNNA1 CTNNA2 CTSB CUX1 CXCL5 CYB5A CYBRD1 CYP1B1 CYP2S1 CYP4F8 CYRIB DAD1 DAGLB DCBLD2 DDR1 DDT DEGS1 DENND11 DERL3 DGLUCY DHCR24 DHRS7 DIS3 DLG1 DLGAP4 DNAJB2 DOCK5 DOCK6 DOLK DPY19L2 DPY19L3 DRAM2 DSC3 DTNB DTYMK DYNC2H1 EBP ECE1 ECI1 EEA1 EEF1A2 EFHD2 EFNB1 EGFL7 EIF2A ELF3 ELMO2 ELOVL5 ELOVL6 ELOVL7 EMC10 EMC2 EMC3 EMC4 EMC8 ENDOD1 ENTPD4 ENTPD6 EPCAM EPHA2 EPHB2 EPHB3 ERBB2 ERGIC2 ERMP1 EVA1C EXOG EXT1 EXTL2 EXTL3 EZR FADS2 FAM20B FAM20C FAM234A FAM8A1 FANCD2 FANCG FANCI FAS FASTKD1 FBXO46 FGA FGB FGFR1 FH FITM2 FKBP1A FKBP3 FKBP8 FKRP FLRT3 FOCAD FPGS FSCN1 FURIN FUT8 FXYD2 G3BP1 G3BP2 GABARAPL2 GAL3ST1 GALNT1 GALNT10 GALNT12 GARRE1 GBF1 GCLC GCNT3 GGH GGT1 GINM1 GJA1 GLCE GLO1 GNA13 GNAQ GOLGA5 GOLGA7 GOLGB1 GOLIM4 GOLM1 GOLM2 GORASP2 GOSR1 GOSR2 GPAA1 GPAT4 GPD2 GPHRA GPI GPR37 GPR39 GPX8 GSK3A GTF2F2 GUF1 GUSB HACD2 HARS2 HAUS6 HAX1 HERC1 HFE HIGD2A HINT1 HLA-A HLA-C HLA-DMB HLA-E HLA-G HMGCR HMGCS2 HMOX2 HOOK2 HOOK3 HPCAL1 HSPA13 HSPA1A HSPA5 HSPA9 HTATIP2 IDH1 IFITM1 IFNGR1 IGF2R IGFBP3 IGFBP4 IL10RB IL13RA1 IL31RA IL6ST INTS1 INTS12 INTS2 INTS4 INTS5 INTS8 IPO11 IPO13 IRAK1 ITCH ITGA3 ITGA6 ITM2B ITM2C ITPRIPL2 JAK2 KDELR1 KIAA0319 KIAA0930 KLHDC2 KYNU L2HGDH LAPTM4A LCLAT1 LDAF1 LDAH LDLR LEMD3 LETMD1 LGALS3 LGR4 LMAN1 LMAN2 LMAN2L LMBRD2 LMCD1 LPAR1 LPCAT3 LPCAT4 LRBA LRFN1 LRFN4 LRIG3 LRP10 LRP11 LRP12 LRP8 LRRC47 LRRC8A LRRC8D LRRN2 LSR LSS LTBP1 LTBR LTN1 MACO1 MAIP1 MALL MAN1B1 MAN2A1 MAPRE1 MARCHF1 MAVS MCFD2 MCM3AP MDH1 MDN1 MEAK7 MED24 MET METTL16 MFAP3L MFSD8 MGLL MGRN1 MGST1 MICA MICOS13 MIPEP MMP15 MOB4 MOSPD2 MPZL1 MRC2 MROH1 MSMO1 MSN MT-ATP6 MT-CO2 MT-ND4 MTCH1 MTFP1 MTFR1L MTHFD1 MTHFD1L MTPN MTX1 MUC13 MUL1 MYOF MYRF NAA10 NAPA NAPG NARS2 NBR1 NCAPD3 NCAPG2 NCAPH2 NCEH1 NCOA4 NDC1 NDFIP1 NDFIP2 NDRG1 NDUFA10 NDUFA12 NDUFB11 NDUFS2 NDUFS8 NECTIN2 NECTIN3 NEDD1 NEK9 NEMF NEO1 NETO2 NF1 NFE2L2 NIPA1 NLRX1 NME3 NOP53 NOTCH1 NOTCH2 NOTCH3 NPLOC4 NPTX1 NR2C2 NR5A2 NRG1 NRP2 NRSN2 NT5C3A NTS NUBP2 NUBPL NUP188 NUP93 OAT OCIAD2 ODR4 OPA3 OPN3 ORAI1 ORC4 OSMR OSTC P3H4 PACC1 PAQR5 PC PCCA PCCB PCDH9 PCDHA12 PCDHA4 PCDHAC2 PCDHGC3 PCNP PDIA3 PDLIM1 PDPR PDS5A PEG10 PEX10 PEX13 PEX2 PEX6 PFKP PGAP2 PGM1 PHPT1 PI4K2A PIGO PIGS PIGT PIGU PIP4P2 PISD PITRM1 PLAU PLD3 PLEKHG4 PLIN2 PLP2 PLXNA1 PLXND1 PMEPA1 PMM2 PMPCB PNKD PNPLA2 POLD3 POMGNT1 POMT1 PPA1 PPA2 PPIC PRAF2 PRKCSH PRKDC PROCR PROS1 PRPF39 PRPF40A PRPS2 PRXL2A PSAT1 PSEN2 PTDSS2 PTGES PTGR1 PTPA PTPMT1 PTPN11 PTPRA PTPRF PTPRJ PTPRM PTPRS PTRH2 PVR PYCR3 PYROXD2 QSOX1 QSOX2 RAB13 RAB14 RAB1A RAB21 RAB2A RAB31 RAB32 RAB34 RAB3D RAB5A RAB5B RAB7A RAB8A RAB9A RABGAP1L RABL3 RANBP6 RAP1GDS1 RBFOX2 RBFOX3 RBM5 RDH14 REEP5 RELL1 RETREG2 RETREG3 RFT1 RHBDD2 RHBDD3 RHBDF2 RHEB RHOB RIF1 RMND1 RNF130 RNF145 RNF149 RNF19A RNF213 RNF8 RNPEP ROR1 RPL39 RTN4 RUFY2 RUSF1 S1PR3 SAMD8 SARM1 SCAI SCAMP1 SCAMP2 SCAMP3 SCAMP4 SCAP SCARA5 SCARB1 SCCPDH SCFD1 SDF4 SEC61B SEC61G SELENOF SELENOK SELENOS SEMA4B SEMA4C SERPINE1 SERPINE2 SETD2 SGCB SGCD SGCE SGPP1 SGSM3 SHC1 SHTN1 SIGMAR1 SLC12A4 SLC12A6 SLC12A7 SLC15A4 SLC16A4 SLC16A6 SLC18B1 SLC19A2 SLC20A1 SLC22A5 SLC23A2 SLC25A2 SLC25A52 SLC26A2 SLC29A3 SLC2A6 SLC30A1 SLC30A5 SLC33A1 SLC33A2 SLC35A1 SLC35A2 SLC35F5 SLC35F6 SLC37A4 SLC38A2 SLC39A14 SLC45A1 SLC46A1 SLC47A2 SLC4A10 SLC4A2 SLC4A4 SLC61A1 SLC6A15 SLC6A6 SLC75A1 SLC7A6 SLC9A1 SLK SMIM1 SMS SNAP25 SNX1 SNX17 SNX2 SNX27 SORT1 SPAG9 SPG11 SPINT2 SPIRE1 SPNS1 SPTLC2 SQLE SRPRA SRXN1 SSBP1 ST7 ST8SIA4 STAM2 STARD3NL STAT6 STEAP1B STEAP2 STEAP3 STIP1 STK11IP STRA6 STT3A STUB1 STX10 STX12 STX16 STX2 STX4 STX5 STX6 STX7 STXBP3 SULT1A3 SUMF2 SURF4 SYMPK SYNGR3 SYPL1 TAF4 TAMM41 TAX1BP1 TBC1D8 TBCB TBCE TBL2 TCIRG1 TCTN3 TGFB1 TGFB2 TGFBI TGFBR1 TGFBR2 TGOLN2 THADA TIMELESS TIMM17A TIMM17B TKFC TLCD1 TLCD4 TM9SF1 TM9SF2 TM9SF3 TM9SF4 TMED10 TMED2 TMED4 TMED7 TMED9 TMEM106C TMEM135 TMEM156 TMEM164 TMEM168 TMEM177 TMEM192 TMEM214 TMEM221 TMEM223 TMEM237 TMEM248 TMEM254 TMEM256 TMEM258 TMEM41A TMEM68 TMEM70 TMEM87A TMPPE TMT1B TMTC4 TMUB1 TMX1 TNFAIP2 TNFRSF10A TNFRSF10B TNFRSF10D TNFRSF1A TNFRSF21 TNFSF15 TNFSF9 TNIP1 TOM1L1 TOMM70 TOR1A TOR1AIP2 TOR1B TPBG TRAPPC5 TREX1 TRIM16 TRIM47 TRIM59 TRIM7 TRPM4 TSKU TSPAN14 TTC27 TTF1 TTI1 TTYH3 TUSC3 TUT1 TVP23C TYW1 UBE2G2 UBE3C UBIAD1 UBL3 UBQLN1 UCHL1 UGCG UGGT2 UNC50 UNC93B1 UPK1B UPK3B USP34 USP8 VAMP2 VAMP3 VAMP4 VAMP7 VEZT VKORC1L1 VMA12 VMA22 VMP1 VPS11 VPS13A VPS16 VPS18 VPS26A VPS39 VPS41 VPS45 VSIR VTI1A WDFY3 WDR72 WDR83OS WFS1 WWP1 WWP2 XPO5 XPOT XXYLT1 YIF1B YIPF4 ZDHHC13 ZDHHC18 ZDHHC20 ZDHHC21 ZDHHC3 ZDHHC5 ZDHHC6 ZDHHC9 ZFPL1 ZMPSTE24 ZNF148 ZNF250 ZNRF3 ZW10

Column: 41587_2022_1475_MOESM6_ESM.xlsx-4A_-_Tissue_specificity-Unnamed_25
Genes (283): AARS1 AASDHPPT ABCB11 ABCF1 ACLY ACTN2 AFG2B ALDH18A1 ALDH7A1 ALDOB ALG5 ANKHD1 ARFGEF2 ARL6IP6 ARMCX3 ASCC3 ATG9A ATP1B1 ATP2A3 ATP5F1C ATP5PB ATP5PD ATP5PO ATR BICD1 BLM BTAF1 C12orf43 CAMSAP1 CAND1 CANX CARM1 CAVIN1 CCDC186 CCDC22 CCDC86 CDK12 CDK4 CEP131 CEP135 CEP250 CHD3 CHPF2 CKB CLCC1 CLIP1 CMAS CNBP CNNM3 CNTRL COG4 COPB1 COX4I1 COX5A COX5B CPD CRKL CSE1L CTCF DCAF1 DCTN1 DCTN2 DDX60 DIS3 DNAJB4 DNAJB5 DNAJC11 DNAJC7 DPY19L2 EDC4 EDEM3 EIF2B1 EIF2S2 EIF4H ELAVL1 ELOA ERC1 ERLEC1 ERLIN2 ERO1A ERP44 EXOC4 EXOC5 EXOC6 EXOC7 FAF2 FAM120A FANCI FKBP10 FMR1 FOXK1 FUCA2 FXR1 FXR2 FYCO1 G3BP1 G3BP2 GALK1 GALNT2 GCN1 GIGYF2 GLT8D1 GLYR1 GOLGA3 GOLGA5 GOLGB1 GSPT2 GTF2F2 HECTD1 HERC1 HGH1 HK3 HMOX1 HMOX2 HNRNPA3 HNRNPDL HNRNPUL2 HS6ST3 HSPA4 HSPA4L HTT HYOU1 IDH3B IGF2BP2 IMMT IPO11 ITPR2 ITPR3 KIF2B KIF5B KIF7 KIT LLPH LMAN2L LMNB1 LUZP1 MACROH2A2 MAN1A1 MCUB MGAT1 MGAT2 MIA3 MID2 MKRN2 MOV10L1 MRM3 MSH6 MTCH2 MTHFD1 MYCBP2 MYO18A NCF2 NDE1 NDEL1 NDST1 NDUFS1 NIN NKRF NKTR NMD3 NUP133 NUP155 NUP214 NUP85 NXF1 OSGEP P3H3 P4HB PCM1 PCMT1 PCNT PCYT1B PDIA4 PDIA6 PELO PGK2 PHB1 PHB2 PIBF1 PLOD1 PLOD2 POLD1 POLR1B PPIB PPIG PPP2R2C PRDX4 PRDX5 PRKCSH PROCR PSMC4 PTCD3 PTPRD PUM3 RAB13 RAB14 RABEP1 RAD23A RAE1 RANBP6 RAP1GDS1 RARS2 RBMXL3 RCHY1 REEP5 REXO4 RFWD3 RNF20 RNF40 RNH1 RPAP1 RPN2 RUFY1 RUFY3 SEL1L SERPINB6 SERPINH1 SH3GL3 SIGMAR1 SIKE1 SIL1 SIRT5 SLC1A5 SNX5 SPART SPCS2 SPTLC1 SRPK3 SRPRA STIM1 STOML2 STUB1 SUMF2 SURF4 TAF2 TANK TARS2 TBC1D1 TBC1D15 TBC1D9 TBK1 TBL2 TES TFB1M TIMELESS TK1 TMEM131 TMEM43 TMUB1 TOM1 TPR TRAF2 TRIM59 TRIP6 TRMT2A TTC13 TTC17 TXLNA TXNDC11 TXNDC16 TXNDC5 UBE2J1 UBTF UCHL5 UGGT1 UGGT2 UGT8 UMPS URB1 URB2 UTP20 VDAC1 VDAC2 VDAC3 VPS39 XPC XPO1 XPO4 XPO5 XPOT ZC3H15 ZFR ZYX

Column: 41587_2022_1475_MOESM6_ESM.xlsx-4A_-_Tissue_specificity-Unnamed_26
Genes (282): AARS1 AASDHPPT ABCB11 ABCF1 ACLY ACTN2 AFG2B ALDH18A1 ALDH7A1 ALDOB ALG5 ANKHD1 ARFGEF2 ARL6IP6 ARMCX3 ASCC3 ATG9A ATP1B1 ATP2A3 ATP5F1C ATP5PB ATP5PD ATP5PO ATR BICD1 BLM BTAF1 CAMSAP1 CAND1 CANX CARM1 CAVIN1 CCDC186 CCDC22 CCDC86 CDK12 CDK4 CEP131 CEP135 CEP250 CHD3 CHPF2 CKB CLCC1 CLIP1 CMAS CNBP CNNM3 CNTRL COG4 COPB1 COX4I1 COX5A COX5B CPD CRKL CSE1L CTCF DCAF1 DCTN1 DCTN2 DDX60 DIS3 DNAJB4 DNAJB5 DNAJC11 DNAJC7 DPY19L2 EDC4 EDEM3 EIF2B1 EIF2S2 EIF4H ELAVL1 ELOA ERC1 ERLEC1 ERLIN2 ERO1A ERP44 EXOC4 EXOC5 EXOC6 EXOC7 FAF2 FAM120A FANCI FKBP10 FMR1 FOXK1 FUCA2 FXR1 FXR2 FYCO1 G3BP1 G3BP2 GALK1 GALNT2 GCN1 GIGYF2 GLT8D1 GLYR1 GOLGA3 GOLGA5 GOLGB1 GSPT2 GTF2F2 HECTD1 HERC1 HGH1 HK3 HMOX1 HMOX2 HNRNPA3 HNRNPDL HNRNPUL2 HS6ST3 HSPA4 HSPA4L HTT HYOU1 IDH3B IGF2BP2 IMMT IPO11 ITPR2 ITPR3 KIF2B KIF5B KIF7 KIT LLPH LMAN2L LMNB1 LUZP1 MACROH2A2 MAN1A1 MCUB MGAT1 MGAT2 MIA3 MID2 MKRN2 MOV10L1 MRM3 MSH6 MTCH2 MTHFD1 MYCBP2 MYO18A NCF2 NDE1 NDEL1 NDST1 NDUFS1 NIN NKRF NKTR NMD3 NUP133 NUP155 NUP214 NUP85 NXF1 OSGEP P3H3 P4HB PCM1 PCMT1 PCNT PCYT1B PDIA4 PDIA6 PELO PGK2 PHB1 PHB2 PIBF1 PLOD1 PLOD2 POLD1 POLR1B PPIB PPIG PPP2R2C PRDX4 PRDX5 PRKCSH PROCR PSMC4 PTCD3 PTPRD PUM3 RAB13 RAB14 RABEP1 RAD23A RAE1 RANBP6 RAP1GDS1 RARS2 RBMXL3 RCHY1 REEP5 REXO4 RFWD3 RNF20 RNF40 RNH1 RPAP1 RPN2 RUFY1 RUFY3 SEL1L SERPINB6 SERPINH1 SH3GL3 SIGMAR1 SIKE1 SIL1 SIRT5 SLC1A5 SNX5 SPART SPCS2 SPTLC1 SRPK3 SRPRA STIM1 STOML2 STUB1 SUMF2 SURF4 TAF2 TANK TARS2 TBC1D1 TBC1D15 TBC1D9 TBK1 TBL2 TES TFB1M TIMELESS TK1 TMEM131 TMEM43 TMUB1 TOM1 TPR TRAF2 TRIM59 TRIP6 TRMT2A TTC13 TTC17 TXLNA TXNDC11 TXNDC16 TXNDC5 UBE2J1 UBTF UCHL5 UGGT1 UGGT2 UGT8 UMPS URB1 URB2 UTP20 VDAC1 VDAC2 VDAC3 VPS39 XPC XPO1 XPO4 XPO5 XPOT ZC3H15 ZFR ZYX

Column: 41587_2022_1475_MOESM6_ESM.xlsx-4A_-_Tissue_specificity-Unnamed_31
Genes (274): AAMP AASDHPPT ACOT7 ACTN4 AFG3L2 AIP ALDH3A2 ALYREF ANXA5 ASNS ATAD3A ATP1A1 ATP2A2 ATP2B1 ATP5F1B ATP5F1C ATP5PD ATP5PO BAG2 BAG5 BAG6 CAD CAND1 CANX CBR1 CCAR2 CCDC22 CCDC93 CCT2 CCT3 CCT4 CCT5 CCT6A CCT7 CCT8 CFL1 CKAP4 CKB CLGN COMMD10 COMMD3 COMMD4 COMMD8 COMMD9 COMT COPA COX7A2 CSE1L CTPS1 DDX21 DDX3X DHX9 DIMT1 DIS3 DKC1 DNAJA1 DNAJA2 DNAJA3 DNAJB11 DYNC1H1 EEF1A1 EEF1A2 EEF2 EIF3D EIF3F EIF4A1 EIF5A ELL ELOB EMD ENO1 EPRS1 ERBB2 ERC1 ERLIN2 ESYT1 FASN FKBP4 FLII FUBP3 G3BP1 G3BP2 GCN1 GET3 GFPT1 GLO1 GORASP2 GTF2I H1-10 H1-4 H2BC13 HACD3 HACL2 HEATR1 HNRNPA2B1 HNRNPC HNRNPF HNRNPH1 HNRNPH3 HNRNPM HNRNPR HNRNPU HPRT1 HSD17B10 HSP90AA1 HSPA1B HSPA5 HSPD1 HTRA2 HUWE1 IARS1 IMMT IMPDH2 IPO7 IPO8 IRS4 KPNB1 LMAN2 LMAN2L LMNA LMNB1 LMNB2 LRFN1 LRRC59 MAGOHB MARK2 MARK3 MARS1 MCM6 MCM7 MTHFD1 MTOR MYBBP1A MYO1C NACA NAMPT NARS1 NDUFA5 NDUFAF3 NDUFAF4 NDUFS2 NDUFS3 NDUFS7 NME2 NOC2L NOLC1 NOP2 NOP56 NOP58 NTPCR NUFIP2 NUMA1 NUP205 NUP210 NUP93 P4HB PA2G4 PCBP1 PDCD11 PDCD5 PDHA1 PDHB PDIA3 PDP1 PFDN4 PGAM1 PGRMC1 PHB1 PHB2 PKM PNP POLDIP2 POLDIP3 PPP2R2A PRKDC PRMT1 PRPF8 PSMC1 PSMC2 PSMC3 PSMC4 PSMC5 PSMC6 PSMD1 PSMD11 PSMD2 PSMD3 PTBP1 PTGES3 PTPN1 RBM14 RBMX RHOT2 RNH1 RO60 RPL10 RPL12 RPL13 RPL14 RPL23 RPL27 RPL27A RPL31 RPL4 RPL9 RPLP0 RPLP1 RPN1 RPN2 RPS11 RPS13 RPS16 RPS23 RPS24 RPS25 RPS26 RPS27L RPS4X RPS5 RPS7 RUVBL2 SARM1 SDHA SEC61A1 SEC63 SERBP1 SF3B1 SF3B3 SFXN1 SLC1A5 SLC25A1 SLC25A11 SLC25A13 SLC25A19 SLC25A3 SLC25A5 SLC25A6 SLC3A2 SMU1 SNRNP200 SNRPD1 SPTAN1 SRM SRPRB SSB SUN2 TCP1 TECR TIMM50 TKT TMPO TNPO1 TOMM70 TOP1 TP53 TPI1 TRIP13 TTLL12 TUBA1A TUBB TUBB2B TUBB4A UBA52 UCHL1 VAPA VDAC1 VDAC2 VDAC3 XPO1 XPOT XRCC5 YME1L1 ZMYM1 ZSWIM8

Column: 41587_2022_1475_MOESM6_ESM.xlsx-4A_-_Tissue_specificity-Unnamed_32
Genes (275): AAMP AASDHPPT ACOT7 ACTN4 AFG3L2 AIP ALDH3A2 ALYREF ANXA5 ASNS ATAD3A ATP1A1 ATP2A2 ATP2B1 ATP5F1B ATP5F1C ATP5PD ATP5PO BAG2 BAG5 BAG6 CAD CAND1 CANX CBR1 CCAR2 CCDC22 CCDC93 CCT2 CCT3 CCT4 CCT5 CCT6A CCT7 CCT8 CFL1 CKAP4 CKB CLGN COMMD10 COMMD3 COMMD4 COMMD8 COMMD9 COMT COPA COX7A2 CSE1L CTPS1 DDX21 DDX39B DDX3X DHX9 DIMT1 DIS3 DKC1 DNAJA1 DNAJA2 DNAJA3 DNAJB11 DYNC1H1 EEF1A1 EEF1A2 EEF2 EIF3D EIF3F EIF4A1 EIF5A ELL ELOB EMD ENO1 EPRS1 ERBB2 ERC1 ERLIN2 ESYT1 FASN FKBP4 FLII FUBP3 G3BP1 G3BP2 GCN1 GET3 GFPT1 GLO1 GORASP2 GTF2I H1-10 H1-4 H2BC13 HACD3 HACL2 HEATR1 HNRNPA2B1 HNRNPC HNRNPF HNRNPH1 HNRNPH3 HNRNPM HNRNPR HNRNPU HPRT1 HSD17B10 HSP90AA1 HSPA1B HSPA5 HSPD1 HTRA2 HUWE1 IARS1 IMMT IMPDH2 IPO7 IPO8 IRS4 KPNB1 LMAN2 LMAN2L LMNA LMNB1 LMNB2 LRFN1 LRRC59 MAGOHB MARK2 MARK3 MARS1 MCM6 MCM7 MTHFD1 MTOR MYBBP1A MYO1C NACA NAMPT NARS1 NDUFA5 NDUFAF3 NDUFAF4 NDUFS2 NDUFS3 NDUFS7 NME2 NOC2L NOLC1 NOP2 NOP56 NOP58 NTPCR NUFIP2 NUMA1 NUP205 NUP210 NUP93 P4HB PA2G4 PCBP1 PDCD11 PDCD5 PDHA1 PDHB PDIA3 PDP1 PFDN4 PGAM1 PGRMC1 PHB1 PHB2 PKM PNP POLDIP2 POLDIP3 PPP2R2A PRKDC PRMT1 PRPF8 PSMC1 PSMC2 PSMC3 PSMC4 PSMC5 PSMC6 PSMD1 PSMD11 PSMD2 PSMD3 PTBP1 PTGES3 PTPN1 RBM14 RBMX RHOT2 RNH1 RO60 RPL10 RPL12 RPL13 RPL14 RPL23 RPL27 RPL27A RPL31 RPL4 RPLP0 RPLP1 RPN1 RPN2 RPS11 RPS13 RPS16 RPS17 RPS23 RPS24 RPS25 RPS26 RPS27L RPS4X RPS5 RPS7 RUVBL2 SARM1 SDHA SEC61A1 SEC63 SERBP1 SF3B1 SF3B3 SFXN1 SLC1A5 SLC25A1 SLC25A11 SLC25A13 SLC25A19 SLC25A3 SLC25A5 SLC25A6 SLC3A2 SMU1 SNRNP200 SNRPD1 SPTAN1 SRM SRPRB SSB SUN2 TCP1 TECR TIMM50 TKT TMPO TNPO1 TOMM70 TOP1 TP53 TPI1 TRIP13 TTLL12 TUBA1A TUBB TUBB2B TUBB4A UBA52 UCHL1 VAPA VDAC1 VDAC2 VDAC3 XPO1 XPOT XRCC5 YME1L1 ZMYM1 ZSWIM8

Column: 41587_2022_1475_MOESM6_ESM.xlsx-4A_-_Tissue_specificity-Unnamed_37
Genes (2115): AAGAB AARS2 AASDH AATF ABCA3 ABCB10 ABCB9 ABCC4 ABCD3 ABCE1 ABHD13 ABHD6 ABL2 ACAA2 ACACA ACAD9 ACADVL ACAP2 ACAT1 ACOT13 ACOT8 ACSL4 ACTR10 ACTR1A ADAM15 ADAM9 ADCY6 ADD1 ADD2 ADD3 ADGRB1 ADGRE5 ADGRL2 ADIPOR1 ADK ADPGK ADPRS AFG2B AGAP1 AGFG1 AGO2 AGPAT2 AGPAT3 AGPAT4 AGPAT5 AGRN AGTPBP1 AHCTF1 AHCYL1 AHCYL2 AHNAK2 AHR AIP AK4 AKAP1 AKAP11 AKAP12 AKAP17A AKAP3 AKT2 AKTIP ALCAM ALDH1A2 ALDH1B1 ALDH2 ALDH9A1 ALG1 ALG11 ALG14 ALG3 ALG5 ALG6 ALG8 ALMS1 AMIGO2 AMMECR1L AMOT ANAPC1 ANAPC10 ANAPC13 ANAPC16 ANAPC4 ANAPC5 ANAPC7 ANKH ANKHD1 ANKMY2 ANKRD13A ANKRD17 ANKRD26 ANKRD28 ANKRD50 ANKRD52 ANKS6 ANO5 ANP32A ANP32B ANP32E ANTXR1 ANXA11 AP1AR AP1B1 AP1G1 AP1M1 AP1S2 AP2B1 AP2M1 AP2S1 AP5Z1 APBB1 APBB2 APC APH1A APMAP APPL1 APPL2 AQR ARAP2 ARCN1 AREL1 ARF1 ARFGAP1 ARFGAP2 ARFGEF1 ARFGEF2 ARFGEF3 ARFIP2 ARHGAP21 ARHGAP23 ARHGAP29 ARHGAP35 ARHGAP8 ARHGEF1 ARHGEF10 ARHGEF16 ARL1 ARL13B ARL6IP6 ARMC10 ARMC6 ARMCX2 ARMCX3 ARNT ARV1 ARVCF ASCC3 ASDURF ASPH ASTN1 ATAD3A ATAD5 ATF6 ATF6B ATG2B ATL1 ATL2 ATP11C ATP13A2 ATP13A3 ATP2A2 ATP2B1 ATP2B4 ATP5F1B ATP5F1D ATP6V0C ATP6V0D1 ATP7A ATP9A ATPAF1 ATRX ATXN3 AUH AVEN AZI2 B2M B3GALT6 B3GAT3 B4GAT1 BACE2 BAG2 BAG3 BAG4 BAG5 BANF1 BAP1 BASP1 BAX BAZ1B BAZ2A BBS2 BBS7 BBX BCAR1 BCAR3 BCL2L13 BCOR BCR BEND3 BICRA BIRC6 BLVRB BLZF1 BMPR1B BMS1 BOD1 BOP1 BORCS6 BRCA2 BRD2 BRK1 BSCL2 BSDC1 BTN2A1 BTN2A2 BTN3A2 BTN3A3 BUB1 BUB1B BUD13 BUD31 C11orf98 C12orf43 C18orf32 C19orf47 C19orf53 C1QBP C1orf21 C2CD3 C2CD4C C2CD5 C5orf15 C5orf22 C6orf47 CA12 CAB39 CABLES1 CACHD1 CACYBP CADM4 CALCOCO2 CALR CAMKK1 CAMKK2 CAMSAP1 CAMSAP2 CAMSAP3 CAMTA1 CAPN2 CAPN7 CARM1 CASK CASKIN2 CASP7 CASP8 CAT CAVIN1 CBARP CBX2 CBX4 CC2D1A CC2D1B CCAR2 CCDC102A CCDC117 CCDC124 CCDC137 CCDC138 CCDC14 CCDC22 CCDC66 CCDC77 CCDC8 CCDC85C CCDC88A CCDC9 CCDC92 CCDC93 CCNB1 CCNB2 CCNY CCP110 CCPG1 CCSER2 CCT2 CCT3 CCT5 CCT6A CCT7 CCT8 CD44 CD83 CDC16 CDC20 CDC23 CDC25C CDC27 CDC37 CDC42EP1 CDC42EP4 CDC73 CDK13 CDK16 CDK5 CDKN2A CEBPZ CELSR1 CENPC CENPH CENPK CENPV CEP120 CEP131 CEP152 CEP192 CEP20 CEP350 CEP43 CEP55 CEP63 CEP72 CEP76 CEP85 CEP89 CEP97 CEPT1 CERS4 CERS5 CERS6 CFAP97 CGN CHD8 CHML CHMP2A CHMP6 CHMP7 CHST14 CHTOP CIAO2B CIBAR1 CIP2A CISD1 CIZ1 CKS2 CLASP2 CLCN2 CLDN1 CLIC1 CLINT1 CLIP1 CLMN CLN6 CLN8 CLNS1A CLPTM1 CLPTM1L CLSPN CLTC CLUH CNDP2 CNIH4 CNNM2 CNOT1 CNOT10 CNOT2 CNP CNPY2 CNTNAP1 CNTROB COBL COG1 COG2 COG4 COG6 COG8 COIL COLEC12 COLGALT1 COMMD1 COMMD2 COMMD3 COMMD4 COMMD6 COMMD8 COMT COPB1 COX15 CPEB4 CPNE8 CPSF2 CPSF3 CRAT CRK CRKL CRTC1 CRYBG3 CSAD CSDE1 CSNK1A1 CSNK1D CSNK1E CSNK1G3 CSPG4 CSPP1 CSTF1 CSTF2 CSTF2T CSTPP1 CTDNEP1 CTDSP1 CTNNB1 CTNND1 CTPS2 CTR9 CTSB CUX1 CYB5B CYB5R3 CYBA CYLD CYP7B1 DAD1 DAG1 DAGLB DBT DCAF13 DCAKD DCBLD1 DCDC2 DCLK1 DCP1A DCTN2 DCTN4 DCTN5 DCTN6 DCXR DDOST DDX11 DDX19A DDX28 DDX31 DDX3X DDX41 DDX49 DDX50 DDX51 DDX54 DDX55 DDX6 DEGS1 DENND4A DENND4B DENND4C DENND6A DENR DERA DERL1 DERL2 DERPC DESI2 DGAT1 DGCR2 DGKH DHCR24 DHPS DHRS1 DHRS4 DHRS7B DHX29 DHX35 DHX57 DHX8 DIABLO DIAPH2 DIAPH3 DICER1 DIMT1 DIPK2A DLG1 DLG3 DLG5 DLGAP5 DMD DMTN DMXL1 DNA2 DNAAF10 DNAAF2 DNAAF5 DNAJB6 DNAJC10 DNAJC12 DNAJC14 DNAJC18 DNAJC25 DNAJC3 DNAJC7 DNM1L DNM2 DNMBP DNPEP DOCK11 DOCK4 DOCK7 DONSON DPCD DPH1 DPY30 DSG1 DSG2 DST DTX3L DYNC2H1 DYNLRB1 E2F4 EARS2 EBP ECD ECE1 EDA EDF1 EDRF1 EEF2K EEFSEC EEPD1 EFCAB3 EFHD1 EFL1 EFNB1 EFNB2 EFNB3 EFR3A EFR3B EGFR EHD1 EHD4 EHHADH EHMT1 EIF2AK2 EIF2B2 EIF2B5 EIF3A EIF3B EIF3C EIF3D EIF3E EIF3F EIF3G EIF3H EIF3I EIF3K EIF3L EIF3M EIF4B EIF4E2 EIF4ENIF1 EIF4G2 ELAPOR2 ELMOD2 ELOB ELOVL1 ELOVL4 ELOVL7 ELP1 ELP4 EMB EMC1 EMC6 ENDOG ENPP1 ENTR1 EPB41 EPB41L1 EPB41L2 EPB41L3 EPB41L4B EPB41L5 EPHA2 EPHA3 EPHA4 EPHA7 EPHB4 EPHX1 EPN2 ERBB2 ERBIN ERC1 ERCC6L ERG28 ERGIC1 ERGIC2 ERICH5 ERLIN1 ERLIN2 ERMP1 ERN1 ERO1A ERP29 ESF1 ESPL1 ESRRA ESYT2 ETFA ETFB ETNK1 EXD2 EXOC2 EXOC3 EXOC4 EXOC5 EZR FA2H FAAH FAAP20 FADS1 FAM117B FAM120A FAM120C FAM135A FAM169A FAM171B FAM193A FAM193B FAM219A FAM234A FAM91A1 FANCA FANCI FAR1 FAR2 FARP1 FASTKD5 FAU FBL FBLL1 FBRS FBXL20 FBXL4 FBXO30 FBXO42 FBXO45 FBXO5 FCHO2 FCSK FERMT2 FGD1 FHIP1A FHOD1 FIBP FKBP10 FKBP11 FKBP15 FKBP3 FKBP4 FLII FLOT1 FLOT2 FLRT3 FLYWCH1 FMN2 FMR1 FN3KRP FNBP1 FNDC3B FOCAD FOXK1 FRAS1 FRS2 FSD1 FTSJ1 FTSJ3 FURIN FXR1 FXR2 FYTTD1 FZD3 FZD8 G3BP1 G3BP2 GAB1 GAK GARRE1 GART GBF1 GCC1 GCC2 GDE1 GDPD1 GEN1 GET4 GFOD1 GGA2 GGA3 GGCX GGT7 GHDC GIGYF1 GIGYF2 GINM1 GK GKAP1 GLB1L2 GLE1 GLG1 GLMN GLRB GLT8D1 GLUL GMEB2 GNA13 GNAS GNL2 GNL3L GNS GOLGA2 GOLGA3 GOLGA4 GOLGB1 GOLT1B GORAB GPAA1 GPATCH1 GPBP1 GPBP1L1 GPI GPM6A GPM6B GPR107 GPR108 GPRC5A GPRC5B GPRC5C GPRIN1 GPRIN3 GPSM1 GPX8 GRAMD1C GREB1L GRID1 GRIPAP1 GSE1 GSK3A GSK3B GTF2F1 GTF2F2 GTF2H2C GTF3C1 GTF3C3 GTSE1 GUCY1B1 GXYLT1 H1-0 H1-2 H2AC20 H2AC6 HABP4 HACD2 HACD3 HACL2 HADHA HADHB HAUS1 HAUS2 HAUS3 HAUS4 HAUS5 HAUS6 HAUS7 HAUS8 HAX1 HCN2 HDLBP HEATR5B HEATR6 HECA HECTD1 HELZ HERC1 HERC5 HERPUD1 HGS HIGD1A HIP1 HIP1R HIRA HK1 HLA-B HMGB3 HMGN2 HMGN4 HOMER1 HOOK1 HOOK3 HOXA5 HOXB9 HPF1 HS2ST1 HSD17B11 HSD17B12 HSDL1 HSP90AB1 HSP90B1 HSPA1B HSPA2 HSPA4L HSPA6 HSPA8 HSPE1 HTRA2 HUWE1 HYCC1 HYOU1 IBA57 IBTK ICE1 ICMT IDE IDH3A IER3IP1 IFIT1 IFIT2 IFIT3 IFIT5 IFT20 IFT54 IFT74 IFT80 IFT81 IGF1R IGF2BP1 IKBIP IL1RAP IL6ST ILDR2 INPP5F INPPL1 INTS2 INTS4 INTS7 IP6K1 IPO7 IPO8 IQCB1 IQGAP2 ISCA1 ISG20 ITCH ITFG1 ITGA6 ITGA7 ITGB5 ITPKA ITPR1 ITPRID2 ITPRIP JAG2 JAM3 JPH3 JUN JUP KANK2 KANSL3 KARS1 KATNB1 KCNJ11 KCNJ8 KCNMB4 KCNQ5 KCTD9 KDELR2 KDM1B KDM3A KDM3B KDSR KEAP1 KHNYN KIAA1191 KIAA1671 KIDINS220 KIF11 KIF13B KIF14 KIF16B KIF18B KIF1B KIF20A KIF3A KIF3B KIF5C KIRREL1 KIZ KLC2 KLC4 KLF16 KLHL15 KLHL22 KLHL26 KNL1 KPNA2 KRI1 L3MBTL2 LAMTOR1 LAMTOR2 LAMTOR3 LAMTOR5 LAP3 LARP4B LAS1L LCMT2 LDAF1 LDAH LDHA LDHB LDLRAP1 LEMD2 LENG8 LETM1 LETMD1 LGALS3BP LGR4 LIFR LIMA1 LIMCH1 LIN54 LIN7C LIN9 LINGO1 LLGL1 LLGL2 LMAN2 LMAN2L LMBR1 LMNA LNPEP LONP1 LPCAT1 LPCAT3 LPCAT4 LRBA LRCH1 LRCH2 LRFN1 LRFN4 LRIF1 LRIG1 LRIG2 LRIG3 LRP2 LRP4 LRP6 LRPAP1 LRPPRC LRRC47 LRRC57 LRRC59 LRRC8A LRRC8B LRRFIP2 LRRTM4 LSM14A LSM14B LSM4 LSS LTN1 LUC7L LUZP1 LYN LYSMD4 LZTS2 M6PR MAD2L1 MAD2L2 MAK16 MAOA MAP1LC3B MAP2K7 MAP3K11 MAP3K20 MAP3K21 MAP3K7 MAP4 MAP4K3 MAP4K5 MAP7 MAP7D3 MAP9 MAPK1 MAPK13 MAPK9 MAPKAP1 MARCKS MARF1 MARK1 MARK2 MARK3 MAST4 MAVS MAZ MB21D2 MCCC1 MCL1 MCM3AP MDFIC ME2 MEAK7 MED23 MESD MET MEX3A MFF MFSD8 MGA MGAT1 MGRN1 MGST1 MIA2 MIB1 MIB2 MICAL2 MICALL1 MID1 MIGA1 MINK1 MKLN1 MKRN2 MLEC MLF2 MLLT6 MOB4 MON2 MORC3 MORF4L2 MPC2 MPDU1 MPG MPHOSPH10 MPHOSPH6 MPHOSPH9 MPP1 MPP7 MPZL1 MPZL2 MRM3 MRPL19 MRPL2 MRPL20 MRPL34 MRPL48 MRPL55 MRPS11 MRPS15 MRPS17 MRPS25 MRRF MRTFA MSMO1 MSN MSRB3 MTA3 MTARC2 MTCL2 MTCL3 MTFR1 MTFR1L MTFR2 MTHFR MTMR1 MTMR10 MTMR14 MTMR3 MTR MTX3 MVB12A MYBL2 MYCBP2 MYH10 MYO1B MYOF MZT2B N4BP1 N4BP2 NAA30 NAA35 NAPA NAT10 NAV1 NBAS NBEA NBEAL1 NCAM1 NCAPD2 NCAPG2 NCAPH NCBP3 NCK2 NCKAP5L NCLN NCOA3 NCOR2 NCSTN NDC80 NDRG1 NDRG3 NDUFA10 NDUFA12 NDUFA2 NDUFA5 NDUFA9 NDUFAF3 NDUFAF4 NDUFB10 NDUFB11 NDUFB8 NDUFS1 NDUFS2 NDUFS3 NDUFS5 NDUFS7 NDUFS8 NDUFV1 NDUFV2 NEDD1 NEDD4L NEK1 NEK4 NEK7 NELFCD NEMP1 NEO1 NF2 NFATC3 NFIC NFKB1 NFXL1 NHERF1 NHERF2 NHLRC3 NIBAN1 NIBAN2 NIF3L1 NIPA1 NIPAL3 NIPSNAP1 NIPSNAP2 NISCH NKX2-5 NLGN2 NMD3 NME5 NME6 NME7 NOC4L NOL10 NOL7 NOL8 NOL9 NOMO1 NOP14 NOP16 NOTCH3 NPC1 NPHP1 NPHP4 NPLOC4 NPM1 NPM3 NR2F2 NRM NRP1 NSD1 NSUN5 NT5C3A NUDC NUDCD2 NUDCD3 NUDT16L1 NUFIP2 NUMB NUMBL NUP107 NUP133 NUP153 NUP160 NUP205 NUP214 NUP35 NUP37 NUP42 NUP54 NUP58 NUP62 NUP88 NUP98 NUSAP1 NVL NXF1 NYNRIN OARD1 OAT OBSL1 OCA2 OCIAD1 OCRL ODR4 OFD1 OGT OPA1 ORMDL3 OSBP OSBPL11 OSBPL3 OSBPL6 OSTC OSTF1 OXA1L OXR1 P2RY1 P4HA1 PACS1 PACSIN2 PACSIN3 PAG1 PAIP1 PAK4 PALD1 PALLD PALM PALS2 PAN2 PANX1 PAPSS2 PARD3 PARD6B PARN PARP9 PASK PATJ PATL1 PCCB PCDH19 PCDH7 PCDH9 PCDHGB5 PCGF1 PCID2 PCK2 PCM1 PCMTD2 PCNT PCYOX1 PCYT1A PDCL PDCL3 PDE8A PDE9A PDIA3 PDIA4 PDIA6 PDLIM7 PDXP PDZD11 PEAK1 PEDS1 PES1 PEX11B PEX14 PEX19 PEX5 PEX6 PFAS PFDN1 PFDN2 PFDN4 PFDN5 PFDN6 PFKM PGAM5 PGAP1 PGP PHACTR4 PHC2 PHF2 PHLDB2 PI4KA PI4KB PICALM PIEZO1 PIGC PIGG PIGK PIGM PIGN PIGO PIGP PIGS PIGT PIGW PIGX PIH1D1 PIK3AP1 PIK3C2A PIK3C2B PIK3CB PIK3R3 PIKFYVE PIN4 PIP5K1A PIP5K1C PKD2 PKN2 PKP2 PLCB1 PLCB3 PLCL2 PLD1 PLD6 PLEKHA1 PLEKHA3 PLEKHA5 PLEKHA7 PLEKHG1 PLEKHG3 PLEKHM3 PLOD1 PLPP1 PLSCR1 PLXNA1 PML PNN PNPLA6 POC1B PODXL2 POGLUT1 POGLUT3 POLA1 POLA2 POLD1 POLDIP2 POLDIP3 POLE POLR1B POLR1E POLR2B POLR2E POLR2L POLR2M POLR3A POM121 POM121C POMGNT1 POMT1 PON2 POP7 PPAN PPFIA1 PPIB PPID PPM1A PPM1B PPM1G PPM1L PPP1R12A PPP1R12C PPP1R13B PPP1R13L PPP1R15A PPP1R15B PPP1R16B PPP1R35 PPP1R3F PPP1R9A PPP2R3A PPP2R5D PPP6R1 PPP6R2 PPP6R3 PRAF2 PRDX4 PRDX5 PRKAA1 PRKAR2A PRKAR2B PRKCD PRKCI PRKCQ PRKCSH PRKD1 PRKD2 PRKD3 PRKRA PRMT2IP PRORP PRR12 PRR14 PRR5 PRRT4 PSD3 PSEN1 PSMA1 PSMA3 PSMA5 PSMA6 PSMB3 PSMB4 PSMB5 PSMB6 PSMC1 PSMC2 PSMC3 PSMC3IP PSMC6 PSMD2 PSME1 PSME3 PSMG2 PSRC1 PTGR3 PTK7 PTMS PTPMT1 PTPN13 PTPN14 PTPN3 PTPN9 PTPRF PTPRG PTPRJ PTPRM PTPRS PTPRU PTTG1 PYCR1 PYM1 QSER1 R3HDM1 R3HDM2 RAB10 RAB11B RAB11FIP1 RAB11FIP2 RAB11FIP5 RAB18 RAB1A RAB22A RAB24 RAB27A RAB27B RAB31 RAB33B RAB34 RAB3B RAB3D RAB3IP RAB6A RAB6B RAB8B RABAC1 RABGAP1 RABL6 RAD23B RAD54B RAE1 RALA RALBP1 RALGAPA1 RALGAPB RALY RAP1B RAP1GDS1 RAPGEF6 RASAL2 RASSF7 RASSF8 RAVER1 RBBP9 RBIS RBM12B RBM19 RBM3 RBM41 RBM42 RBMS2 RBSN RC3H1 RCC1L RCHY1 RCN2 RDH10 RDX REEP1 REEP2 REEP3 REEP6 REPIN1 RETREG2 RETREG3 REXO4 RFLNB RFTN1 RFX1 RGP1 RHBDF2 RHOT1 RHOT2 RIC1 RICTOR RIDA RIGI RINT1 RIOK1 RIOX1 RIPK1 RLIG1 RMDN2 RNF10 RNF149 RNF213 RNF214 RNF8 RNH1 ROBO1 ROBO2 ROCK1 ROCK2 ROR1 ROR2 RP2 RPAP1 RPAP3 RPF2 RPGRIP1L RPL10 RPL13 RPL18A RPL19 RPL21 RPL26 RPL26L1 RPL28 RPL35 RPL36 RPL38 RPL4 RPL7L1 RPLP1 RPN2 RPP14 RPP25L RPRD1B RPRD2 RPS10 RPS13 RPS16 RPS18 RPS19 RPS25 RPS26 RPS27A RPS28 RPS3A RPS4X RPS6 RPS6KC1 RPS9 RRAGC RRBP1 RRM2 RRM2B RRP36 RRP7A RTN1 RTN3 RTN4 RUNDC1 RUVBL1 RUVBL2 SACK1B SACS SALL1 SALL2 SAMD1 SAMD8 SAR1A SARAF SARS1 SASS6 SATB2 SBF1 SCAP SCAPER SCFD2 SCRIB SCYL2 SCYL3 SDAD1 SDF2 SDF2L1 SDF4 SEC13 SEC16A SEC23A SEC24C SEC31A SEC61B SECISBP2 SELENOS SEMA4B SEMA6A SENP1 SEPTIN3 SEPTIN5 SERBP1 SESN2 SET SETD2 SF3B2 SF3B4 SFT2D2 SFXN4 SGCB SGCE SGMS1 SGPP1 SGTA SH2B2 SH3BP4 SH3BP5L SH3D19 SH3GL3 SH3KBP1 SHB SHKBP1 SHOC1 SIGMAR1 SIPA1L2 SIRPA SIRT1 SIRT5 SKA3 SKIC2 SKIC3 SLAIN1 SLC12A6 SLC12A9 SLC15A4 SLC16A10 SLC18B1 SLC19A2 SLC1A1 SLC1A4 SLC1A5 SLC20A1 SLC20A2 SLC23A2 SLC25A17 SLC26A11 SLC26A2 SLC26A6 SLC27A2 SLC27A3 SLC29A2 SLC30A4 SLC35A1 SLC35B2 SLC35F2 SLC35H1 SLC37A4 SLC38A2 SLC38A4 SLC39A11 SLC3A2 SLC41A3 SLC43A1 SLC44A1 SLC44A5 SLC47A1 SLC4A1AP SLC4A2 SLC5A6 SLC66A2 SLC75A1 SLC7A6 SLC9B2 SLCO3A1 SLCO4C1 SLIRP SLMAP SLX9 SMARCA1 SMARCA5 SMG1 SMG5 SMG6 SMG7 SMG9 SMIM19 SMO SNAP23 SND1 SNRPD3 SNTB1 SNTB2 SNX1 SNX12 SNX14 SNX17 SNX2 SNX25 SNX27 SNX3 SNX30 SNX5 SNX6 SNX9 SORBS1 SOWAHC SPAG1 SPAG5 SPATA2 SPATA24 SPECC1L SPEN SPG21 SPOUT1 SPPL2B SPRED2 SPRY1 SPTBN2 SPTLC1 SPTLC2 SQSTM1 SRBD1 SRC SRP14 SRP19 SRP54 SRP68 SRP9 SSH3 SSR4 SSX2IP STAM STAM2 STARD3NL STAT1 STAT5B STAU1 STAU2 STEAP1 STIL STIP1 STK11 STK11IP STOML2 STON1 STON2 STRAP STRBP STRN4 STT3A STUB1 STX12 STX16 STX17 STX4 STX6 STX7 STXBP1 STXBP4 STXBP6 SUCO SUGT1 SUMO2 SUPT4H1 SURF4 SUSD5 SV2A SWAP70 SYAP1 SYDE1 SYNDIG1 SYNE3 SYNJ2 SYNM SYPL1 SYT9 TAB1 TAB2 TACC2 TACC3 TAF1 TAF7 TANC1 TAP2 TARBP1 TARBP2 TARS2 TASOR TAX1BP1 TBC1D10A TBC1D12 TBC1D22B TBC1D23 TBC1D5 TBK1 TBL2 TBPL1 TC2N TCHP TCOF1 TCP1 TDRD3 TDRKH TDRP TECR TEFM TELO2 TENM3 TENT4B TEX10 TEX9 TFAM TFB1M TFB2M TFE3 TFEB TFG TGFBR1 TGOLN2 THAP11 THOC5 THUMPD3 TIAL1 TIAM1 TIPIN TJP1 TLE1 TM9SF1 TM9SF2 TM9SF3 TM9SF4 TMA16 TMA7 TMCC1 TMCC3 TMCO4 TMED10 TMED2 TMED8 TMEM106B TMEM131 TMEM147 TMEM160 TMEM167A TMEM168 TMEM179B TMEM184B TMEM192 TMEM205 TMEM222 TMEM231 TMEM242 TMEM245 TMEM258 TMEM33 TMEM39A TMEM41A TMEM51 TMEM53 TMEM59 TMEM59L TMEM63B TMEM63C TMEM94 TMEM9B TMF1 TMT1A TMUB1 TMX4 TNFRSF10B TNIK TNIP1 TNRC6A TNRC6B TOLLIP TOM1 TOM1L1 TOM1L2 TOMM5 TOMM7 TOMM70 TOP2B TOP3B TOR1A TP53BP2 TP53I11 TP53RK TPD52L2 TPI1 TPM1 TRAF3IP2 TRAF7 TRAM2 TRAPPC1 TRAPPC10 TRAPPC11 TRAPPC12 TRAPPC14 TRAPPC2B TRAPPC2L TRAPPC3 TRAPPC4 TRAPPC5 TRAPPC6B TRAPPC8 TRAPPC9 TRIM2 TRIM26 TRIM27 TRIM3 TRIM37 TRIM4 TRIM56 TRIM9 TROAP TRPM4 TSC1 TSC22D4 TSHZ3 TSLIG3A TTC1 TTC12 TTC13 TTC17 TTC28 TTC3 TTC31 TTC4 TTC7B TTF2 TTI1 TTK TTYH3 TUBGCP2 TUFT1 TULP3 TUSC2 TUT7 TXNDC12 TXNDC5 TXNL1 TYMS UBA2 UBA6 UBAP1 UBAP2 UBAP2L UBE2S UBE3C UBE3D UBE4A UBL4A UBQLN2 UBQLN4 UBR2 UBR5 UBTF UBXN6 UCHL1 UCHL5 UFD1 UFL1 UGGT1 UNC45A UNC5B UNC5C UNC93B1 UNG UPK3BL2 URB1 URI1 USO1 USP10 USP11 USP13 USP15 USP16 USP19 USP20 USP25 USP28 USP3 USP30 USP32 USP36 USP46 USP47 USP54 USP6NL USP7 UTP11 UTP14A UTP18 UTP20 UTP25 UTP3 UTRN UXT VBP1 VCL VCP VCPIP1 VIPAS39 VPS13A VPS13B VPS13C VPS13D VPS16 VPS18 VPS29 VPS33A VPS33B VPS37A VPS39 VPS41 VPS45 VPS50 VPS51 VPS52 VPS54 VPS8 WAC WASHC2A WASHC2C WASHC3 WASHC4 WASHC5 WBP11 WDCP WDR11 WDR12 WDR13 WDR18 WDR20 WDR44 WDR46 WDR48 WDR5 WDR62 WDTC1 WIPI1 WIPI2 WIZ WNK1 WNK3 WRAP73 WRN WWOX WWP2 XIAP XPO1 XPO6 XPR1 XRN1 YES1 YIF1B YIPF4 YIPF5 YIPF6 YME1L1 YTHDC2 ZBED1 ZBTB9 ZC3H7A ZC3HAV1 ZCCHC2 ZDBF2 ZDHHC13 ZDHHC14 ZDHHC17 ZDHHC18 ZDHHC5 ZDHHC8 ZER1 ZFAND5 ZFC3H1 ZFP1 ZFP91 ZFPL1 ZFYVE16 ZFYVE27 ZFYVE9 ZMYM1 ZNF217 ZNF24 ZNF292 ZNF346 ZNF428 ZNF451 ZNF507 ZNF512B ZNF536 ZNF598 ZNF655 ZNF691 ZNF746 ZNF771 ZNF776 ZNF787 ZNRD2 ZSCAN21 ZUP1 ZW10 ZWINT ZYG11A ZZZ3
